Paper: PMC12469291
Gene lists read by software from the paper's tables and supplementary files (Rummagene). Names were converted to human gene symbols, whatever the organism studied; row order is not kept.

Column: ijms-26-08771.nxml-Table_3-Gene_Code
Genes (9): SMAD3, CDH2, BCL2, GAPDH, BAX, SMAD4, CASP3, SMAD2, CDH1
